Paper: PMC7506549 (part 1 of 4)
Gene lists read by software from the paper's tables and supplementary files (Rummagene). Names were converted to human gene symbols, whatever the organism studied; row order is not kept.

Column: 41598_2020_72730_MOESM17_ESM.xlsx-7a-Unnamed_2; 41598_2020_72730_MOESM17_ESM.xlsx-7a-Unnamed_19; 41598_2020_72730_MOESM17_ESM.xlsx-7a-Unnamed_54; 41598_2020_72730_MOESM17_ESM.xlsx-7a-Unnamed_89; 41598_2020_72730_MOESM17_ESM.xlsx-7a-Unnamed_124
Caption: Suppl. File 7
Genes (16): ZNF549 MBNL2 ANAPC11 TSPAN9 MISP GAS7 UBAP1 FGGY PBX1 CAPZB RMI1 RBM22 CHRM5 ELOVL2 MOB1B RAB4A

Column: 41598_2020_72730_MOESM19_ESM.xlsx-9a-Unnamed_2
Caption: Suppl. File 9
Genes (14): HOXD8 HOXD12 HOXA1 HOXA13 HOXA10 HOXD13 HOXA3 HOXA9 HOXC9 HOXC11 HOXD9 HOXD1 HOXD10 HOXB4

Column: 41598_2020_72730_MOESM19_ESM.xlsx-9b-Unnamed_2; 41598_2020_72730_MOESM19_ESM.xlsx-9e-Unnamed_4
Caption: Suppl. File 9
Genes (7): HOXC10 HOXB3 HOXD8 HOXB1 HOXC4 HOXC9 HOXA3

Column: 41598_2020_72730_MOESM19_ESM.xlsx-9c-Unnamed_2
Caption: Suppl. File 9
Genes (6): HOXB1 HOXD9 HOXD10 HOXB3 HOXC10 HOXC12

Column: 41598_2020_72730_MOESM19_ESM.xlsx-9d-Overlapping_9_genes_by_gene_symbol_for_lists_from_suppl_file_9a_b_and_c
Caption: Suppl. File 9
Genes (8): HOXC10 HOXD10 HOXB1 HOXC9 HOXA3 HOXD8 HOXD9 HOXB3

Column: 41598_2020_72730_MOESM12_ESM.xlsx-2c-Unnamed_2
Caption: Suppl. File 2
Genes (1010): SLC44A2 UBR2 S100A11 HECW1 PDYN XRN1 RBPJ SPINT2 ESRRG TSPAN9 PDLIM1 ANK3 PROX1 SMAP1 HPSE2 TOM1L2 SDK1 ITPRIP STK38 TMEM278 MAP4K4 CCND3 SSH1 GCK PPP2R2B ABCB1 CTRC ENAH ASH1L AGPAT3 STX18 NTM PAK2 POFUT2 KIF13B HOMER3 BICDL1 SLC43A3 BNIP3 CHL1 FLNB HIP1R USP34 EXOC6B ZSCAN30 ARRDC2 HPCAL1 BCL7C FAM114A1 ZNF276 CFAP77 RASA3 TIPARP WWP2 MNT EMILIN2 MRGPRX2 KIDINS220 PCDH15 ADAMTS12 MAGI1 CDK3 LOC728392 COL11A2 EIF4G3 LMNA PLA2G4D CSDC2 UNC5D KLHL30 SRGAP1 MYL6B ENOSF1 FABP4 HS3ST3A1 JUP TNFRSF1A NAA60 NCOA6 ABCA1 ASPH SNX29 ZDHHC5 PIP5K1C SULF2 ULK1 TCP11L2 POC1A MEGF10 SLC5A1 NUAK1 NKAIN2 SLC8A2 ILRUN INPP5A SLC39A11 TMEM184B RUBCNL ZBTB12 EHMT1 GNAO1 ATOSB SEL1L HMGCLL1 TNK2 GRIN2A ZBTB4 FAM110B SAMD11 PAFAH1B1 DGKB DLEU7 KDM4B LEFTY2 VIPR2 CHRNA4 RANBP3 CLNS1A SLC35F3 TRDMT1 CHST15 C6orf136 KIAA0319L GPR26 DSCAML1 DGKQ PLCH1 TRMT112 ANK1 FGD6 SIRT1 WIPI2 NPHP4 CAD NAV2 CHN1 PFKFB3 CCRL2 PTPDC1 VWC2L OBSCN NMT2 YES1 HDIP1 RYR1 ANKRD54 SFT2D1 STK24 ELAVL4 PHF23 PAQR6 CCDC9B CNOT1 DNMBP ERGIC1 TOLLIP KALRN DRD4 RSPO2 CHRM5 SKI APBB2 DISC1 PLA2G4C P2RX7 CHODL FAM107A ODAD3 ZNF169 MYO16 TRARG1 AUTS2 NFIB NALCN SLC26A9 COL4A1 PRPF8 SMYD3 SLC75A1 SIX6 ZC3H3 SPEG TECTB SERPINI2 GABBR2 ARSB EPHA6 PTPN14 NHERF4 THSD7A ACTBL2 NKD1 HSPA1B EGFLAM AAK1 SLC27A4 TMEM67 SOWAHB RNASEH1 PCGF2 MICB ELAPOR1 CUX1 RIC1 ZNF99 RBFOX2 PEX5L GPM6A TMEM170A TACC1 ATP1A2 SEC16B ASAP2 PAQR5 CCDC141 MAML2 HSD17B7 ERBIN WDR25 H3C6 GPATCH11 MOB3B MEOX1 CDYL NCOR2 ZNF831 FAM78B WWC2 WDR37 ANKS1B ARSG MYH9 HMG20A MRPS33 EFNA5 METAP1D PRDM8 SND1 MIPEP CSRP3 LARP7 IRX6 KAZALD1 SOX13 POLA2 SLC66A1 HLCS XIRP1 RGPD2 ZNF549 HERC5 ZNF709 CFAP141 VPS28 POP4 NMT1 ACACA TRIM39 UBXN7 DNAJB6 VWF ANTXR1 DCDC2 NDUFAB1 MICAL2 GPATCH2 MECOM DHX40 IFFO1 P4HA2 NFATC2 ZBTB16 ACAD10 TOX NOL10 PPP1R14D KHDRBS1 FYN PHF24 CRTC3 LRMDA RFX2 IL19 ARCN1 RPTOR SYNJ2 ADAM22 PLD5 ROBO2 PRKAR1B NPAS3 CYRIB ISG15 HMGXB3 BHLHE40 VTI1A PTPN9 PHC2 DLG5 LYG2 NSUN6 ZNF852 CIMAP1B BBOF1 PTMA GATA6 ABLIM2 DIP2B SCO1 ELOVL2 ITPK1 SELPLG CDCP1 YARS1 MAST2 MTHFD1L LSM2 IQSEC3 ZSWIM5 NCAM1 OR1E2 RIOX2 MYO15B FRMD4A DNMT3A PDE6B SNAP25 S100PBP MROH8 DOCK8 EEFSEC CSTPP1 CCDC170 GARRE1 DOCK4 TMEM220 LTBP4 PRDM11 COMT NEURL1B TRAPPC9 GRIK4 SMYD2 ABLIM1 NTAQ1 CHST13 MTSS1 CACNA1E EIF2AK4 TRPC4AP SLX4IP FGF14 WHRN STEAP2 HNF1B SLCO4C1 TBX1 ATAD3A WDFY4 RALGPS1 LIMCH1 MAK CACNA1S EIPR1 STAMBP SMAD4 NRG1 HS2ST1 GOLGA4 RRAS2 SAXO1 CASP2 LGALS3 SORCS2 FERMT2 ZFPM1 TNFRSF11A LRRC3B BCKDHA BCAS3 VAT1L FHOD3 DNM1 HORMAD2 MMP3 SPEN GRAMD2B PAK1 WNT2 GDNF TAGAP MFGE8 KBTBD11 UPK1B LONP1 HSPB7 ANK2 MAMDC2 POU6F1 RAB4A SLC38A2 CRISPLD2 CRIM1 CNNM4 SPRY1 SEC22B SEMA6A ARHGAP23 FAM241B DCSTAMP ENTPD1 TXNRD1 ZNHIT3 RNPS1 PDGFC SMCO1 NEK1 GABRD LAMA3 TRDN CEMIP BTBD18 ITGAX PXMP2 ST3GAL6 STX8 DUSP2 ITGA11 ASIP H2AZ1 NOX4 CLK2 SLC4A2 SLC7A5 MCM10 DAAM2 TAF6 MPV17L2 PCDH12 SORBS3 CALHM3 FGGY VAMP3 KLHL29 THOP1 KIAA1958 TBC1D5 SEC63 FAM53B EIF4G1 CMYA5 SLC25A21 MRPS9 MAN1A1 KCTD15 SLC22A24 COG5 TEKTIP1 NFATC1 CDC42BPG SEC31A SMAD2 SLC47A2 ACOX3 CTU2 PEF1 XXYLT1 DOT1L TF ADAM8 FOXO3 C8B PIGN FBXW9 HYAL1 GNA12 NMI SLC10A7 CTDSPL BTBD9 TRPS1 ZSWIM3 HM13 GLI2 LPCAT1 TAF4 SLC11A2 MAB21L1 PHACTR4 TBXAS1 SP110 RBM22 CCDC57 OLFML2B PHF12 KLC1 ADAMTS2 ADGRF5 COLGALT2 NEURL1 ITCH CHMP4B RAD51B CMSS1 THSD4 APMAP ZNF354B VNN1 FBN2 LRRN4 UHMK1 AIG1 MARVELD3 LTF GALNT18 SLC38A3 CES1 CYTH1 MRPS27 ZFAND3 FHDC1 JARID2 TMEM63C THEMIS IPO5 CRTC1 MIB2 SNCAIP NAA15 TM2D1 TMEM243 SMARCA4 TPO VXN METTL9 BCL11A ZMYND11 ATF7 DNAH9 NLGN1 SNTG2 PHF1 REG3G MYH10 PIK3AP1 NELFE WFDC3 ZDHHC24 B9D1 CAMK2G NME2 CRYL1 STAG1 TRERF1 PANK2 THBS2 TMEM150B ATAD2 DNAI3 POLR3E CADM1 CAPZB GUSB GNA14 DNMT3B HMOX2 SERGEF TNFRSF10D BFSP2 CEP72 CECR2 PITHD1 SNX24 DMRT2 TMEM86B LRP5 VEGFA RNF144A MAD1L1 WHR1 MISP PCSK6 SLC6A12 NRSN1 CREB3L1 STK10 ATXN2 AFAP1 NOC3L TNRC18 SPATS2 EGFL8 BUB3 PRKCE ADARB2 TBC1D28 DAXX TENM4 LRRIQ4 RHOT2 NUP107 DIPK1C ZZEF1 PC PLA2G6 SLC16A12 DDRGK1 PGS1 BTBD3 CCDC88B ZNF385A POLR1D C1QTNF3 PBX4 TRAF1 KCNJ8 TNFRSF9 CENPS-CORT ZFHX3 OTOF USP25 PSG9 KIR3DL1 PECAM1 YAP1 AKAP6 KCNK3 TARS3 MBNL2 MYT1L GNG7 RNASE8 DAP MYO1D MAB21L2 AFG2A INMT NOP56 NOS1 MLXIP CPN1 NME7 TENM2 JADE2 PDE7B FNDC3B DNAJC12 ANAPC11 CHRAC1 ANKRD55 ANKRD35 GRID1 RIN2 TYW2 CYP7B1 CAVIN2 CLN3 PALLD LATS2 PRKCA ZFAND4 TP53AIP1 KCNMA1 PKDREJ NRG2 BAZ2B HNF4G OPCML MLH1 ATP11A TAGLN3 ARHGAP22 EMC3 IL20RA ENSA JOSD2 DLG1 PTPRN2 ALDH3A2 ABTB2 EHBP1L1 PRAMEF1 CTSB ST18 ZNF20 ME3 RASL12 LASP1 C2 WLS MTHFSD CRIPT VWA3B USP45 TDG ADAM12 RREB1 CTTNBP2 RGS12 MYO6 ABCC1 ITPR3 NRF1 PNMA8B TMEFF2 MOB1B SCUBE1 GON4L GPR39 AGO2 KIF15 HK1 PPM1L TPM1 PSCA OAZ1 NEBL NECTIN4 ELAVL3 MINPP1 TBX3 TATDN2 STARD4 DYSF PRKN MED7 PMM2 CBX5 MUC15 HEXIM2 SLC11A1 ZHX3 TLE1 CDH23 INTS3 TMTC4 PLEKHG2 ZNF148 LIMA1 MBP NET1 MED10 LGR6 POLR1B ALPK2 SH3GL2 GATM ANO3 USP19 CLEC2A SRGAP3 CHTF8 PLCXD3 PREX2 PHTF2 RHEB PIPOX HEPACAM CXCL16 CNBD2 COL15A1 CTNND2 RPS6KA2 BCL2L11 CRTAP AGTRAP TOP6BL PPP1R10 CACNA1G NPAS4 STAU2 S100A1 DNAH1 CRACD PHACTR1 AVEN SYNPO RIMBP2 KLHL31 CHRNA10 PBX1 ASAP1 PPM1M LCLAT1 SETD4 KCNN3 TLE2 ALG9 SLC37A2 COBL HSF4 THADA GAS7 AP5S1 GNB1 FEZ2 PAPPA ANO2 CDC42BPA RAB5C UBAP1 CD58 OR8B4 EPHB6 ATF6 COL8A1 TESPA1 AMPH FOXP1 MANBA PANX3 TMEM181 KCNAB1 DDX41 ACTN4 ABHD17A ADCK5 PAPSS1 EVC2 MUS81 APBA2 PCNA RNF126 ST7 TMEM131 C19orf67 KRTAP2-4 HSF2BP HOXD8 ISCA1 EIF2AK3 CUBN TMEM116 CRYGS TMEM244 TIGD1 SMOC1 RHOU MMP13 FASN ALPL CHD9 RNF31 ELFN2 FSTL5 CBFB LMNTD1 SNPH CRISPLD1 PTPRJ DDC MIDN TNNT3 PPFIA1 MGAT5 COL13A1 FAM107B GREB1 CFAP91 BLTP3A GID4 BZW2 CXXC5 SOX6 RGS6 C2CD5 PARD3 PLXNC1 TBCD DPH1 BCAR3 CBFA2T2 FAM167A TUBG2 ZNF397 PDK2 RAPGEF4 TLN1 GPR132 BIN2 IGF2BP2 TBC1D17 AJUBA REXO1 EGF RANBP9 BACH2 CCDC163 SHB NUCB1 CEP250 PRXL2A CHD7 VAC14 CYP2D7 RNPEP PHF7 PHF20 ARHGAP15 JAKMIP2 RNF207 FGF12 CENPO SPAG1 DTD2 EFCAB11 EXOSC10 ADAMTS19 ESYT1 COPS8 NAXD DCBLD2 DLG2 EXOC7 R3HDM2 IKBKB LETM2 CRACDL BMP5 SNTA1 CAMK1D TRAIP ENPP6 HYDIN PDCD5 B4GALNT2 ARHGAP45 C19orf44 TTC7A HMGA2 CENPT FLNC SACK1A SPECC1 IFT80 CGN FARP1 PUF60 TRIM72 TPD52L1 TRIM2 SHROOM3 RMI1 TPK1 LYST ATP1B1 CDK19 LSAMP FRMD4B TSR1 TMEM131L TAAR2 ITGBL1 EZH1 KRT6A HERC4 DOCK5 MON1A EYA3 BANP TMEM123 POLQ PLCL2 INO80 SLIT3 MACF1 FGD4 PGM2 NBEA SH3RF3 GPSM3 CLASP1 AOC3 LGI1 TNXB RMND1 CATSPERT PLCG1 ZYX RHOD NQO2 SLC14A2 SLIT2 RAB11FIP3 FGF11 ABHD6 CD59 FRMD8 GABRG3 ZBTB10 PARVB STXBP6 NXN POC1B ELMOD1 IFT81 EPB41L3 DLGAP1 ATP2B4 ASIC2 KIFC3 FILIP1L HORMAD1 MAST3 EYA1 DNAJC15 SGMS2 TANGO6 CAMK2A ITPRIPL2

Column: 41598_2020_72730_MOESM12_ESM.xlsx-2d-Unnamed_2
Caption: Suppl. File 2
Genes (1488): TPD52L3 TOP6BL SLCO4A1 TRIM9 PRM1 LAG3 PLEKHB1 PRPF38A ANGPTL2 TBX15 CEMIP ZNF48 DAZAP2 XXYLT1 ODF2L C19orf18 CLPB PAK1 PTPRR COL4A1 CENPS-CORT CRMP1 HLCS HLX PRRC2A RAP1A PTPRB GRID1 DCHS2 ELAPOR1 HECTD4 MLH3 EIF4G3 CIMIP6 POC1A PYGO2 NELL1 VAV2 KCNAB2 LYPD1 RCAN3 MAPT IGSF21 CACNB1 MTUS2 TOLLIP PRR5-ARHGAP8 OLFML2A C1orf21 ZBTB40 MAP1A MAPKAPK3 NINL FOXN3 TSPAN15 ACAP2 PCDH15 MLH1 MET SPPL2B RNF25 RASA3 KNDC1 HOXD10 SPDYE4 PLAGL2 EPHX4 CYTH1 SEC14L3 PYGM H2AZ1 SGK2 CD27 PRIM2 C3orf18 IQSEC3 ADGRF5 TAAR2 WNT5B ACTR2 LONP1 RAB2A SH3TC2 INPP1 RIPPLY2 GNG7 HABP2 VPS13B EMC3 FHIT RANBP3 UBA5 NFKB2 RPIA PIGO FIGN GGT6 SLC35F3 DCSTAMP LRFN2 MTSS2 STAT6 ATP11A PCNX1 GNG12 ANKRD52 ABLIM1 ADPRHL1 FAM193A EIF2D PDIA4 TCERG1L RAP1GAP2 ZNF438 SSBP4 ZNF250 GMEB2 USP22 KLHL30 PFKP CDC73 BCAR3 EHBP1L1 CACNA2D4 ANK3 GNAO1 ITGA11 ASIP LSMEM2 GALNT7 CLCN6 MPV17L2 APOM ALDOA ARHGEF3 ZNF444 TRDN CFAP410 HACE1 KLHDC7B PRKACA GNS TRIM40 KAZN NOTCH1 CRYL1 MYO3B CES3 MYT1L GRIK4 GJB5 MCM10 ATXN1 USP1 CAMK2G RALGPS1 LDLRAD3 GLDC MOGAT2 RTN4RL1 PLA2G1B ZFPM1 BRD9 TBX3 PDK2 PAK2 TPGS2 DCLK2 HDIP1 NEK5 LRCH3 SACK1A PCSK9 LRMDA GFPT2 SPTBN4 DENND5A TXLNB SYNGAP1 RBFOX1 ANKRD54 RDH14 PAFAH1B1 ATF6 NRF1 AQP6 LTBP4 PRKCA NRP1 TARBP2 COL12A1 SRGAP3 BARHL1 ASIC2 API5 ZZEF1 JARID2 PSD3 INF2 NEMP2 STK40 ACTRT2 CA4 CAPZB ERI3 HPS4 DOP1A TLL1 KCNV2 STK32C MGST3 BRD2 PRICKLE2 HADH RBM19 SPATA6L AQP5 FLYWCH1 FARP1 CELF1 PLAAT3 CTNNBIP1 FSTL5 DROSHA HORMAD1 ZNF775 CDC45 ZSCAN12 SH3BP5L PROX1 NMT2 MAP4K4 IL17REL SLC9D1 ATOSB MMP3 TMEM132B NUGGC ADAMTS2 NRSN2 FOXP1 WDR25 IL16 MIER1 SPRR1A RIPOR3 PPP4R3A TBXA2R POLA2 B3GNT9 BHLHE40 THAP12 FCHSD2 ULK1 SYTL3 ABTB2 KAT6B GCNT7 HPS5 CTSK ARL16 CREB1 PODNL1 TERF2 VWA5B2 RELCH WDFY4 LRRC71 POLR3E DRD4 USP34 TRIM45 RASGRF1 ZBTB4 LXN USP39 MNT EPHA8 CADM1 SH2B3 IL19 JSRP1 SELPLG TSGA10 CYP2S1 ARHGAP39 LATS2 SLC16A12 ARNT2 LRP1 ZNF789 ALDH1A3 UBL5 SGSM2 NTN1 ZBTB8A SERPINF2 CTRC CYB5D1 COPG1 MT3 FLOT1 SLC27A1 SPG7 MTMR14 TMEM154 GNAL UNCX MARK4 TAL1 PRDM2 RTN1 TNXB NSMAF CDH4 PIK3C2A ST3GAL4 SLC67A1 TEX55 SLC39A8 VWA5A DLGAP1 TNIK CPM FAM184A SLC25A33 RFC4 MAB21L1 HS6ST1 GID4 CUX2 EGF SLX4 TTC28 CYB5B TIE1 CACTIN ALPK3 CCDC88B CTNNA1 ABCE1 ZNF562 ZNF282 GTPBP4 TANGO6 MEF2D PARPBP CFHR4 FSIP1 DSCAML1 EPHB2 FOXRED2 ABI3BP TOPBP1 DNAI3 CAPN1 ENG PON1 TBXAS1 CD72 PPFIA3 RALY SLC12A8 NET1 B4GALT1 UNC5C ASAP1 PEX5L GPR108 TSC2 ARRDC2 PPP6R1 GFOD1 LIX1L ITGAX PARG URB1 IGFL1 NEK1 ACTN4 MAP1B CHST9 DYSF TFEB GOLGA2 KRT7 RAB30 RGL2 CCDC9B DTD2 NBPF15 CTH LMTK1 RYR3 OCIAD1 FAM181A CCDC197 THEM5 MTMR12 DPT LBH PARVG FAM161B KAT6A HMOX2 INPP5F MSI2 RAB34 PHF21B ARF6 COLGALT2 DUSP2 HNF4A CLEC14A DNAAF19 ZSWIM3 LDLRAD2 DHX32 PEF1 SLC16A5 AUTS2 ONECUT3 GATA2 GTF2A1 CEACAM1 SOX8 PIGN TRIM72 GNG2 LRRC75A CORIN MYH7B SIPA1L3 HROB LGR6 NAB1 KRTAP24-1 STAU2 APP GAS7 H2BC5 ZHX1 TMEM207 NDST1 PDE10A YWHAZ MTOR ZC3H11A ZFP64 CRTC1 SHC3 CRACDL TSSC4 RIT2 TMEM135 TEAD2 BFSP2 BOK HS3ST3A1 FAM110B COL27A1 SP140 PDGFRB FAM107A PRKDC RRAS2 RYR1 PCNA TP53AIP1 MYO1D ENTPD1 CERS6 LRRN1 ARPP21 RXFP1 CRIM1 GABRG3 PLEKHG2 MON1A ITPRIPL2 CARNS1 THSD7B CLEC4G ITPKB SCAF8 CBL CD44 RERE CFAP77 SLCO4C1 POC1B SHD BAZ2B VPS37C RASL12 MCM3AP LMCD1 NPC1L1 ADGRD1 PRKAR1B BAZ1A HMHB1 PITX3 CAMTA1 DIPK1C MSRB3 SYCE1L SLC12A3 ZAP70 ADAMTS17 ARHGAP17 AHRR CTSS RPP38 NUCB1 MIXL1 SSNA1 UBAP2L TRIO EFNA5 PLCB4 NR2F1 CACNA1S DNAJB13 CDC25B RRAD AXIN1 CARMIL2 WWC2 HS2ST1 SMOX LUZP2 COMT TSSK4 ISG15 DDX10 FOXK1 ZC3H3 NAA15 COL6A3 RPP21 FHAD1 PMEPA1 DIP2A WASF3 CRACD C2CD5 KYAT3 SUB1 KRT83 TPST2 PROC IQGAP1 RTF1 ZNF469 NLK TSEN2 RPS6KA2 KLF1 ELFN2 HTATIP2 PRPF8 UBE2QL1 CASZ1 GPR39 PSPN KRTAP2-4 KCNQ2 PCDH9 ZBTB39 MARK1 ACSF3 CLNK PTH2R KIF2A IFITM10 CCL8 CAMK1D EYA4 FBXO41 ADAP1 SLC14A2 GNA12 LHPP POR SFXN1 HUNK TACC2 PTPRS MB21D2 MEIOB PDGFC SLC35F1 DNAH6 ASIC4 PRXL2A CDH23 UEVLD TRPA1 CFAP46 ACAD10 PCGF3 ITSN2 DEDD PRDM16 RORB EIF4E3 PSD4 MAD1L1 WDR91 UROS IL21R LRRC38 VEGFA DST MYO18B ZFAND3 CACNA1G EHD4 ZFYVE21 CAVIN2 WHRN DGKB CFAP61 MCF2L2 NPEPL1 ERGIC1 KDM4B SLC24A4 PLA2G4D CIB2 AKT2 PTCD1 CARD9 RNF26 NRP2 ODAD2 SAXO1 WHR1 NCOR2 PLOD2 STX6 PLIN5 FRS2 NDST3 PNMA8B AEBP1 BIN3 TAPBP TMEM243 RIPK4 HYDIN SH2D4A ST8SIA1 WDR59 FARS2 POU2F1 RING1 LYNX1 CIMAP1D KLHL29 PTPN9 DCDC2 PRKCSH WIZ HOXD8 TTC21A KIAA1958 ZNF821 METAP2 E4F1 TBCD ARHGEF7 CCDC170 H1-1 RTF2 NXPE1 LRRC9 SGO1 SOX11 GLMN SMCO1 FHOD3 TP53I11 STARD13 GREB1 NRXN2 ABHD18 ALG5 GMIP AJUBA ZMYND10 TRMT1L AIPL1 CEP104 ZNF226 NHERF4 GLIS1 RFWD3 NPY IFT140 LARP7 KIF26B TLCD3B UBE3B KAZALD1 DCAKD SNPH PCGF2 FEZ1 MYO16 ABCG5 TRPV3 ITGA5 CACNA1C MYO15B TSPAN2 TSHZ2 HEATR4 MAEA CC2D2A C6orf136 CELF4 ZBTB20 SLC25A42 ADRA1A BCL2 BANP FPR3 DYNC2H1 EXD1 PRR14 MELTF MARVELD2 CELF2 REXO1 SLC44A4 DAG1 PLEKHG4B RASGRF2 ELMO1 SPAG8 ROBO2 TNR WSCD2 LRP8 NANOG SNAP25 CHRNA4 CPSF7 TPD52L1 ANK2 ME3 SLIT3 HPCAL1 OPA3 RFX1 FGG MBOAT7 PLPPR4 LONRF2 ENAH TUBB APOL3 HUS1 TP73 RGS9 LPIN1 ANO1 SDHAF3 PAPSS1 PIK3CD PTCHD4 STAMBP PAOX TET3 TMEM184B USP49 CCSER1 ZCCHC14 JMJD8 CLEC2A PLCB2 GPR6 CD160 JAKMIP1 LCA5L WIPF2 AXIN2 SATB2 NRG2 ECD SLC45A4 RABGAP1L TRPS1 SYT17 TEX264 APBA2 PANK2 NUDCD1 MTG2 CCHCR1 CREM SRRM2 ZNF814 PKD1L1 CPA4 PTPN13 CCDC57 MEGF6 ARMH3 TP53BP2 GLRA1 SEMA4C GALNT16 LZTFL1 CRYGN SRRM3 STAU1 EYA2 SORL1 RFX2 ANKRD29 PTK7 GNAI1 PECAM1 VWC2L GPR26 PPAN TNNI2 C9orf50 IDO2 GOLGA3 PLCH1 ANKFN1 TRAPPC5 PENK ZNF135 APPL2 CFAP91 TRARG1 RBL2 CCDC85C UMODL1 LMNTD1 AARS2 ZHX2 CABP4 BACC1 TYMP GDPD5 CEP170 CDCP1 RSPO2 JUP C1S MEOX1 ANO10 LMNA TRIM39 PTMA BNIP3 ATP10A PPIH TPD52 FURIN ENPP6 CATSPERT UCN3 MLLT1 NIBAN1 CNOT1 CEP72 MUS81 RIC1 FGF14 PIGR HEBP2 C10orf95 DAGLA BICDL2 TMEM132D SAMD3 RAB44 STK24 PC PDIA5 FOXO3 TBC1D28 CLYBL LMF1 TROAP ZNF718 BABAM2 DNMBP PI4K2B BCL2L2-PABPN1 CDH8 LENG8 B4GALNT2 TCF24 GDF9 TFAP2B YAP1 DCBLD2 PNPLA8 MGLL RAPGEF4 YARS1 ERGIC2 TEKT5 BICC1 TAF12 STK38L TMEM150B ROR1 TFAP2E PDE8A PLCXD2 NUAK1 SHANK1 MRPS27 CRYZL1 P2RX7 NALCN GABRD FAM53B NFATC3 CREBL2 OR1E2 ZNF365 MFGE8 RPTOR ADAM17 SH3GLB1 BNC2 PANK4 NTAQ1 GALNT2 CCDC163 PACSIN2 HMGA2 PIK3R6 IFTAP CHLSN RPH3A EMILIN2 STX12 THSD4 RAP1GAP DOCK2 MAP3K3 ZNF662 TRIM14 IL22RA1 PLOD3 BZW2 MAST2 XRRA1 ANKRD44 TIMM29 EXT1 SEC24B S100A1 KRTAP2-1 TEX2 GRM4 ZNF274 SH3GL3 VPS25 ADAM8 BCL11B GARRE1 RALA USP45 DHRS7C ARHGAP10 FCMR CBX5 ZNF398 TMEFF2 PHC2 DBNDD1 TMEM128 PLEKHH1 CDC42BPG SEMA4A NFIL3 SNX24 POLQ SLC8A3 CIZ1 ERBIN CLDN10 TRIP13 ZNF628 C1QTNF3 TMEM266 IFFO1 JPT1 ANKRD55 NKD1 NEU4 LARGE1 SPEG HIVEP3 CCNI ZNF248 RIMBP2 DNMT3A TMEM97 HTR3C SPR KIF6 TMIGD2 RIOX2 DPP6 EIF3H MCPH1 USP7 C4BPB CTNND2 ZP1 TRAF4 SPOCK1 IPO7 TNNT3 KALRN MACF1 TRAPPC9 TBC1D22A MISP IFT80 CCDC102B SERINC1 MIB2 FBXO36 PLCG1 IFT81 CLIC6 OSBP2 CHN2 SLC38A2 IGSF3 CCRL2 RASSF8 GTF2F1 TTC22 SLC47A2 MYO9B CCDC191 KCNK2 VIPR2 PDE4D MCF2L SLC22A3 SLC29A3 TCTA STARD4 SNTB1 TNFSF10 SOHLH1 ADAMTS10 LEMD1 OR8B4 LYSMD3 FAM163A GPANK1 BSN NPAS3 IQCH PROZ CPAP VTCN1 KCNMA1 TENM2 ZNF599 NOM1 PFKFB4 MAST3 MRPS33 OPCML CXCL17 DOT1L DOK5 SPC24 TRIM15 GUCY1B1 EPHA6 PPL ASAP2 KCNJ14 RNASE8 BAG6 TEN1 LETM2 CHST13 HECW1 SLC39A11 NCALD DGKD MTHFD1 NDUFA12 CXCL6 FADD CILP TMEM123 SFXN5 TAGAP PLCXD3 TCF7L2 UBASH3B PACSIN1 SLC11A1 CBFB DGKQ ATF6B MAFK PPP2R5C TFAP2A SKIC3 QRFPR HNF1B CAD TNFAIP8 SHANK2 MC2R KCTD15 SCO1 COPS2 CHODL FBXO7 FADS1 CFAP141 PPM1M ERG DHRS3 NPTN C1QA DCAF8 BMPR1A STK10 KCND3 HEATR6 FBXO38 ANKRD28 AHCYL2 ADAM11 NRXN3 SLC6A18 NELFE MYO19 FCHO1 UPK1B FOCAD GRAMD1A MYO15A TRPV6 PROK1 ZNF839 ASPDH DEFB1 MAML2 OTX2 CDH11 JAZF1 SLC39A7 SYNJ2 C22orf23 SCRN1 ANKS4B BCL7C LCE3A PCCB COQ6 NAXD VAC14 SIGIRR SLC25A31 EXPH5 TENM4 PALB2 RHBDF2 PPP2R2B SNX29 VXN SLC9A3 PMPCA ABCC4 ELMOD1 CD8A TNFRSF9 MIPEP COPE TECTB MSRB2 C10orf71 KLHL32 ATF7 EBF1 NFATC2 SMYD3 TLN1 HBE1 NOD2 DZIP1 SLC6A9 GALNT18 DOK7 TIAM2 CDC42EP4 S100PBP DNAJB7 AKAP13 FGD6 SHB STXBP6 TRIM55 ZFAND4 H2AC11 ENTREP3 GHDC MIOS JAG2 UBTF NTM COL20A1 CASC3 LOXL2 KCNN3 ATXN7 LRIG1 PRR5L NUP210 C12orf42 COL9A3 WDR93 DEK PRX SHMT1 NHP2 SPARC SKI SVIL FBLN7 ARHGAP15 MAN1A1 PMM2 LBX2 B3GALT4 FDX1 PTPRN2 TLR9 TRNT1 ESRRG ABCC11 ANKS6 SDK1 PCSK6 APBB2 ST6GALNAC6 TPM1 EIPR1 MYO7B PHTF2 ARHGAP23 GPX1 ZNF862 BPIFB2 TP63 PDGFB SNCAIP JAKMIP3 MAPKAP1 PHF1 CRY2 DLG1 KRTAP1-5 TSPAN9 JADE2 MYADM ITPR3 WWTR1 VSIG10L STEAP2 EHMT1 LEFTY2 ARHGAP9 ZNF536 PTN ALKBH4 UNC5D DIP2C DGKI IFI27 APH1B PPIA ARL4C CYTH3 PTPDC1 CAMSAP2 C7orf33 TSC1 ELL2 MYOM3 BPIFB6 FAM167A CEND1 GMCL1 CCR5 NSD2 RPAP1 PHF20 CACNB3 TTLL7 NPAS2 ATG14 CHID1 IGF2R CYB5R3 CPLX4 CHRNB4 ARIH1 PAGR1 ATP6V1E1 IPO5 GPR183 ELAVL4 PRKN TRRAP EARS2 CENPO PALM2AKAP2 USP19 THRA SIX6 GOLGA1 PACRG SAFB2 SHROOM3 STK11 FRMD4B DLGAP2 ELAPOR2 TMEM67 PLCE1 UBXN11 PBX1 LLGL1 ZDHHC5 GPR132 SSR1 MBP OTOF RHBDL3 NABP1 GAD2 NGLY1 FEN1 RIMS2 COL5A2 ACTR8 NOP56 MMEL1 S100A11 ZNF277 DOCK4 VNN1 FOXF1 BST2 PSTPIP1 CLCN7 RGS6 SORBS3 RAB3B ABCC3 PDE1C SSH1 CD58 RNF130 CARMIL1 PLCD3 CACNA1D SERPINA1 SLC34A1 MOB3A RGPD2 HK1 WNT3 KCNB2 BACH2 ABCA1 NCBP1 PLPP2 ICA1 ZFHX3 NALF1 GTF2H4 C2 ANKRD11 LRRC43 PRDM11 ZNF608 ST20-MTHFS MTBP MFAP3L STMP1 VEZT ADARB2 ZNF441 SORBS2 PRDM6 RASL10B JPH4 RAB11FIP2 FMO1 SYNPO MAB21L4 METAP1D P2RY13 DNAJB6 MMP9 TM2D3 CHCHD6 MPPED2 ALK ALPK2 QTGAL AGAP3 MYH10 ATP10D GLI4 GLI3 RGL1 FBXW9 CHRNA5 OSBPL6 PKD2 NOL10 CHD7 INPP5A OSBPL10 ASPG PRPF31 DDX41 MSLN HDAC10 STAG1 ASTN1 HINT3 GSK3B FGD3 MATN2 GLI2 C11orf71 EXOC6B FAM107B KBTBD11 CEACAM19 FBXL2 FERMT3 PPIE PCID2 GABRA1 VDAC1 GRAMD2B NRG1 HMCN2 PEX11B MTX3 WDR20 SLC38A3 CYP4F11 TMEM121B SULF2 ATP8A2 FGF18 C6orf15 MFSD6 HMSD TFIP11 POP5 HSPG2 NOL4L REV3L TCEANC2 ESPNL DDN

Column: 41598_2020_72730_MOESM12_ESM.xlsx-2e-Unnamed_2
Caption: Suppl. File 2
Genes (287): KLF3 SLC4A4 ZNF268 BLVRA DBF4 PHTF2 PLA2G4D CLNS1A BCKDHB COL27A1 PAQR6 TOLLIP DDOST BIN3 VAV2 CNOT1 BANP ZNF821 RFWD3 TSR1 ATG4B RAB11FIP3 RPP30 NHERF4 FAM13A HS2ST1 CORO2B PHF11 SLC27A1 GTF2IRD1 PIGN FRS2 CFAP77 TRPC4AP YAP1 DNMBP SLC14A2 KCNV2 LATS2 NIPA1 TSC1 PPP2R2D CBFB ZSWIM3 SPG7 DCBLD2 PC DTD2 HMGXB3 RNASE11 MTCL2 CRTAP PDK2 RHEB FRMD8 AQP1 LETM2 TIGD1 RAC1 SYT3 ACAD10 MARVELD3 GARRE1 WNT5B TCF7L2 SHC3 DHX37 UBR2 POLQ ATP6V1E1 INTS3 RAB3B SDHAF1 SPEN BRCA1 OBSCN MLH1 ZNF444 WDR59 CALHM3 CRACR2A PGAP2 PCCB TM2D3 STARD4 TOP6BL ZNF567 NAA60 AAK1 ACTN4 FAM107B ADK MYH15 MACF1 IL20RA MMP15 PHLPP2 EIPR1 ZDHHC5 TACC1 ADAM11 STAG1 IL15RA MIDEAS MRPL19 DNAH17 ZNHIT3 ISCA1 CFAP141 DCAF4L1 PUF60 H2AZ1 P4HA2 GNA12 COLGALT2 ATOSB NUAK1 IPO7 SLC11A2 NGLY1 GTF3C1 PRSS36 PIP4K2A HS3ST3A1 UEVLD CRACD EXOC6B ZNF555 TAC4 SRCAP ARHGAP10 PTPN9 FNDC3B FEN1 LMNTD1 UBE2E3 HK1 SKIC3 UHMK1 GK5 HLCS DDRGK1 FGD4 PRAG1 POLR1B KIAA0753 C2CD5 ZBTB9 VPS37C ITCH PTPN3 IQCF3 C19orf67 HSPA1B NMNAT1 JUP CUX1 MCOLN1 TNK2 CCDC57 STAMBP GMEB2 HSD17B7 ZNF438 PANK2 BBOF1 FOXRED2 EIF4ENIF1 KIAA1217 EML3 FEZ2 ELFN2 IDH3A IRAG1 LDLRAD3 BTBD9 ZBTB10 PSEN1 AGFG2 PLCG1 PAPPA BSN NFATC1 EEFSEC EXOSC10 MDC1 GRAMD2B POC1A ANO10 KCTD15 ULK1 RAD9B ALDH3A2 HDIP1 PEF1 IPO5 SLC11A1 JARID2 S100PBP PIEZO1 STK38 PCGF2 INPP5A PCNA GID4 DLG5 CENPS-CORT KDM2B GON4L ECD ANKLE2 SRGAP1 MTMR14 TSHZ2 SETD4 TOGARAM1 MAPK8IP3 NRF1 PLA2G4C BAZ2B IFFO1 TNFRSF9 USP16 SLC38A3 JADE2 PLA2G1B SMAD4 ADAM10 COL6A2 ZNF397 S1PR5 JADE1 RAD51 CHRNB3 EPHB2 TLE3 NAA15 PRKCA TRAPPC9 NDUFAB1 HDAC4 RASL10B ODF2 PTMA EYA3 ABHD17A DLGAP1 CENPO MTHFD1L TRAF1 ASIP ATAD2 PTK2 RAB27A NPAS2 PHACTR4 LARP7 USP34 VAMP3 CHD9 USF1 MAB21L1 HIP1R EHMT1 POLR1D FAM124B CCDC163 FBXW9 SMAP1 ZFAND4 ADAM12 SP110 IFT81 SWAP70 MIB2 GNPNAT1 MOB1A AKR1C3 SPAG1 SLC8A2 PCNX1 TNFRSF1A CALCR CDC45 CAMSAP2 CDC42BPG GET4

Column: 41598_2020_72730_MOESM12_ESM.xlsx-2f-Unnamed_2
Caption: Suppl. File 2
Genes (579): C1QTNF3 MTOR ACTRT2 SLC25A42 PLCXD2 MAST2 DPP6 GNAI1 LYPD1 SLC6A18 SHANK2 NMT2 RPS6KA2 GALNT18 CTNND2 EXT1 STK24 ZNF608 GPR6 HOXD10 GRIK4 PYGM LHPP HNF4A DST ME3 NLK NPY IFTAP MFSD6 LRRC71 LXN MTUS2 NUAK1 ACTN4 CELF1 GGT6 PCSK9 ANKRD55 PROK1 MYO1D HTR3C PTPRN2 ERG GNG12 TP63 VWA5B2 NUCB1 SNX29 TRIM45 HMHB1 PPL ADARB2 TEX2 SLC8A3 ZNF562 FLOT1 SMYD3 ST8SIA1 ARNT2 NEMP2 GPR26 THSD7B PPAN ZBTB39 CCDC9B RSPO2 PROX1 TP53AIP1 FHAD1 SHANK1 TMEM243 TSGA10 WSCD2 GPANK1 SYTL3 DEFB1 SPEG DIP2A LGR6 PRICKLE2 VPS25 JADE2 PARPBP GCNT7 ZP1 SLC45A4 IGFL1 CAPZB DAG1 STXBP6 PPIA RGL2 RASA3 DDX10 ASAP1 ANKRD28 FAM163A ATF6B ENTREP3 DUSP2 OR8B4 TRIM40 MYO15A OPCML TBC1D22A EFNA5 C6orf136 TTC21A UCN3 ASTN1 PRDM11 FGF14 TRPV6 SP140 TCERG1L ELMO1 STAU2 MAML2 PMM2 VWA5A WWC2 RRAD ALDH1A3 KAZALD1 TFIP11 SIGIRR STAT6 PRM1 HYDIN SLC22A3 CAPN1 PTPDC1 GRID1 ENPP6 MGST3 TIAM2 GMCL1 FAM110B NAXD PRKCSH TSPAN9 PTPRS PRDM6 DCAKD EPHA6 CRIM1 HLX DLGAP1 COLGALT2 B3GNT9 ARHGEF3 NRG1 XXYLT1 CAMK2G ATF7 SLC25A31 MYO3B CD160 IFITM10 TNR MYOM3 ENG WNT3 VNN1 PMEPA1 PACSIN1 AQP6 CFAP46 PRKN WDFY4 RASSF8 STX6 CTNNBIP1 NPAS3 ESRRG RPH3A DBNDD1 ONECUT3 TMEM266 RASL12 NOL10 PPP2R2B PRKAR1B CADM1 CHRNB4 IGSF3 IGSF21 KCNB2 PROZ SLX4 HECW1 REV3L FOCAD SLC16A12 KBTBD11 DAGLA PAPSS1 RGS6 UBASH3B SORBS3 ASAP2 SNAP25 TNXB DIP2C LBH PBX1 GNG2 SLC35F1 NUP210 LRFN2 MAFK NRG2 BCL2 C12orf42 BABAM2 TTLL7 MT3 B4GALT1 TSPAN15 CYTH3 WDR59 BRD2 EGF GPX1 LRMDA WASF3 RBFOX1 NOP56 VXN LONRF2 NOTCH1 LEFTY2 CRMP1 H1-1 PLEKHB1 CPLX4 PCDH15 CEP72 RAB11FIP2 CHD7 SFXN5 EIF2D TFEB TCF7L2 DOK7 SSH1 BICDL2 PEX5L TTC22 DAZAP2 SLC44A4 TBX15 GNG7 LEMD1 GLI2 C22orf23 SLC47A2 APBB2 NTN1 GATA2 FGD3 KCND3 DGKB SLC14A2 FMO1 OLFML2A SLCO4C1 BNIP3 CREB1 MTBP RALA LRCH3 CYP4F11 TROAP CDH23 SOX8 SHD CELF4 GPR132 SIX6 NOD2 TECTB APBA2 LMTK1 ZNF536 NELL1 MARK4 MSRB2 HEATR6 MPPED2 MSLN SORBS2 PIK3CD FBXL2 CACNB1 FCHO1 PTCHD4 FLYWCH1 ATP8A2 IFI27 KLHL29 LRRN1 TRIM55 MEIOB CATSPERT RIOX2 PON1 NUGGC EIF3H RHBDF2 MIPEP PKD2 LUZP2 SHB GLDC RIPK4 ANKRD44 SERINC1 KIAA1958 NOM1 INPP1 RAPGEF4 CCL8 HOXD8 CFHR4 HNF1B TMEM128 SEC14L3 FAM53B DPT SDK1 DNAH6 MARVELD2 LAG3 RNASE8 SNTB1 CARMIL2 MMP3 BCL11B ARHGAP17 TMEM154 NEK1 TRIM14 SUB1 RIMBP2 UNC5D GHDC CCDC191 CHCHD6 DCDC2 TNNT3 CARD9 PLEKHG4B ARPP21 AQP5 SH2B3 AJUBA SH3GL3 FCHSD2 PDE10A TRPV3 MLH3 TRPS1 SORL1 TRDN ICA1 KRTAP1-5 EPHB2 SAXO1 STARD13 ADAMTS2 B4GALNT2 CACNA1D SKIC3 TRIM9 USP45 FAM184A GTPBP4 OSBPL6 CBX5 SPDYE4 FSIP1 GRAMD1A MRPS33 GALNT16 XRRA1 MSI2 RALGPS1 DGKI B3GALT4 LYNX1 ALPK2 ERBIN INPP5F URB1 GFPT2 ZNF398 PTH2R BHLHE40 UBAP2L RING1 LBX2 VTCN1 WDR20 RIPOR3 SOX11 COL27A1 NRXN2 TMEM184B SSBP4 CDH4 TRNT1 FARP1 ABCC11 SAMD3 NIBAN1 DLG1 EBF1 TMEM67 SOHLH1 FSTL5 FAM107A KLHL30 TPD52 CD58 LRRC38 TBX3 ADAM8 CLIC6 RPP38 ZAP70 C1QA SEC24B SLC24A4 CTH GLI3 TRAF4 ABTB2 CYTH1 SEMA4C NRXN3 EMC3 COL5A2 KCNMA1 TUBB LOXL2 RIC1 STEAP2 PLCB2 RYR3 PDGFC C7orf33 MYADM MC2R COL12A1 TAF12 SATB2 P2RX7 ADAMTS17 PLCD3 VAC14 UBXN11 ELAPOR2 C4BPB KRTAP2-1 TEX55 BFSP2 TENM4 RFX2 FOXP1 NEU4 NKD1 NCALD MYO7B COL6A3 MCF2L2 FADS1 KRTAP24-1 DROSHA TCF24 DSCAML1 FGD6 NAB1 DYSF TEX264 ZFHX3 DLGAP2 CCSER1 MAD1L1 REXO1 TRIM15 ASIC2 SIPA1L3 MTMR12 PLCH1 CRY2 SACK1A ANKS4B KIF6 MACF1 DNAJB6 PAK2 PLEKHH1 DOCK2 FAM181A CC2D2A KCNAB2 ST20-MTHFS TSHZ2 COL9A3 DOT1L DCHS2 SPRR1A ROBO2 EXPH5 GNS PECAM1 EYA2 MAN1A1 CACNA1C PLPPR4 TBXAS1 ZCCHC14 TBC1D28 STK32C EYA4 INPP5A HADH ACAP2 ABLIM1 SLC9A3 LMF1 IL21R ZNF135 JSRP1 ARHGAP9 JARID2 CCDC88B NPTN THSD4 RERE FOXF1 MAP1B ITPRIPL2 APP CAMK1D GREB1 UPK1B NALF1 HBE1 MAST3 MET GNA12 TMEM132D KALRN QRFPR LCE3A AUTS2 TERF2 MEF2D ERGIC1 C1orf21 C10orf71 ENTPD1 THEM5 IPO5 NFATC3 HMCN2 FAM107B ARHGAP15 PCSK6 SRGAP3 MARK1 ADRA1A MOB3A NEK5 CDC25B ISG15

Column: 41598_2020_72730_MOESM12_ESM.xlsx-2h-Unnamed_2
Caption: Suppl. File 2
Genes (133): DGKI TCF7L2 EFNA5 DOCK2 TRPV3 DLG1 DEFB1 MARK4 PDGFC IFI27 SSH1 ADAM8 RASA3 EPHB2 CCL8 FOXF1 CADM1 FAM107A INPP5F STX6 HECW1 CPLX4 HADH PLCB2 KALRN UNC5D RRAD APP SORL1 AJUBA C1QTNF3 UCN3 SNAP25 PCSK9 VTCN1 UBASH3B TRPV6 CEP72 STARD13 ADRA1A PKD2 GLI3 KCNB2 C4BPB GATA2 SEMA4C NKD1 SHANK1 CHRNB4 ATP8A2 CACNB1 SH3GL3 HNF4A MET PLCH1 RAPGEF4 CAMK1D SOX11 LRRC38 GNAI1 WNT3 MAP1B EXPH5 NPTN JSRP1 CD160 RALA FGF14 RHBDF2 HMHB1 ENG DNAJB6 TRDN FOXP1 MYADM IPO5 PON1 NOD2 STXBP6 CRY2 SHANK2 NTN1 CAPN1 RAB11FIP2 STK24 TRIM40 PRKAR1B TRIM9 CLIC6 EGF KCND3 CREB1 MTOR DPP6 TRIM15 PECAM1 LYPD1 NUCB1 NRG1 ACTN4 ICA1 CACNA1C MACF1 H1-1 SRGAP3 TP63 PPIA MAD1L1 PIK3CD APBA2 KCNMA1 KCNAB2 CHD7 GNA12 CACNA1D CARMIL2 NRG2 CAMK2G PACSIN1 P2RX7 SEC24B PRKN ASIC2 PROX1 BCL2 DYSF NOTCH1 DAG1 GTPBP4 RYR3 LGR6 CD58 FLOT1

Column: 41598_2020_72730_MOESM12_ESM.xlsx-2i-Unnamed_2
Caption: Suppl. File 2
Genes (155): FOXP1 SSH1 ICA1 DCDC2 CHD7 BCL2 RALGPS1 ZNF536 WNT3 TP63 RAPGEF4 SH2B3 GATA2 ACTN4 MAML2 DAG1 ZAP70 MET CRY2 MYADM SRGAP3 TAF12 CYTH1 FAM53B ALPK2 SORBS3 BNIP3 CPLX4 PLEKHG4B ARHGEF3 PKD2 SHANK1 FGD6 RSPO2 LYNX1 CELF4 EYA2 FLOT1 CREB1 LGR6 CCL8 RGL2 RASA3 RGS6 CD160 MTOR HECW1 MCF2L2 TCF7L2 EFNA5 MACF1 AJUBA SHB SIGIRR SHANK2 MAP1B EYA4 WDR59 NTN1 NLK CAPN1 CTH GRID1 ROBO2 TSPAN15 NMT2 TRIM15 NOD2 APP JSRP1 PDE10A PMEPA1 PTPRS HNF4A ADAM8 SNAP25 P2RX7 DGKI TNR CACNA1D TRDN SEMA4C APBA2 SIPA1L3 AUTS2 SOX11 TRAF4 CACNA1C FGD3 DLG1 DOT1L PRKAR1B CYTH3 C1QTNF3 NKD1 GPX1 ARHGAP15 CHRNB4 PEX5L VNN1 ATF6B ARHGAP17 EPHB2 KALRN ERBIN GNAI1 FBXL2 SLC8A3 GRIK4 UBASH3B NPTN LRFN2 PDGFC NRG2 FARP1 NRG1 CARD9 ARHGAP9 HADH TIAM2 CTNND2 CTNNBIP1 GLI3 VPS25 INPP5F PECAM1 PIK3CD STARD13 WWC2 UCN3 NOTCH1 LEFTY2 PCSK6 PAK2 FGF14 PROK1 RHBDF2 PCSK9 MT3 DGKB GNA12 PRKN LYPD1 HNF1B SORL1 ENG GNG7 NUAK1 PRDM11 LBH DUSP2 EGF FAM107A ADRA1A TRIM40
